Paper: PMC12546974
Gene lists read by software from the paper's tables and supplementary files (Rummagene). Names were converted to human gene symbols, whatever the organism studied; row order is not kept.

Column: main.nxml-Table_1-Gene
Genes (8): GDF15 GPR180 INHBB KANK3 MDGA1 PTPN6 SGK3 UNC5A
